Paper: PMC4597190
Gene lists read by software from the paper's tables and supplementary files (Rummagene). Names were converted to human gene symbols, whatever the organism studied; row order is not kept.

Column: mmc2.xlsx-Table_S1-Unnamed_4
Caption: of these that interact with FAK in SCC cell nuclei (Figures 6C, S6 and **Table S1**)  Table S1. Proteins Associated with Ccl5 Transcription Factors Identified as Nuclear FAK Binders by Proteomic Analysis, Related to Figure 6
Genes (131): AAAS, ACTL6A, AHR, AKAP8, ANLN, AP3B1, ARHGEF2, ASCC3, ASF1A, ASNS, ATF6, ATF7, BTAF1, CAD, CARM1, CCDC6, CCND1, CCNT1, CCT2, CCT5, CDK4, CDK9, CDKN1A, CHD1, CPSF2, CPSF3, CUL1, DDX1, DDX21, DHX15, DPF2, DR1, EEF1D, EEF1G, EEF2, ELAVL1, EPRS1, ERCC3, ETHE1, FBL, FKBP4, GAPDH, GSTP1, GTF2B, GTF3C3, GTF3C4, GTF3C5, H3-3A, HDAC1, HDAC2, HDAC3, HEXIM1, HSP90B1, HSPA8, IPO9, IRF2BP1, ITCH, JUN, KPNA3, KPNB1, LEO1, LNPEP, MARS1, MAVS, MCL1, MCM6, MCMBP, MED1, MED6, MGP, MTREX, NAB2, NAMPT, NBN, NCOA2, NCOR1, NCOR2, NPEPPS, NR2F2, NR3C1, NUP133, PAPOLA, PCBP1, PFKL, PML, POLD3, POLR1D, POLR2E, PPP4C, PRKAR2A, PRPF8, PSMC2, PSMC3, PSMC5, PSMD11, PTGS2, PTK2, PURB, RARS2, RBPJ, RBX1, RNPS1, RPL6, RPL9, RPP30, RPRD1B, RPS13, RPS14, RPS23, RPS3, RPS6KA4, RPS6KA5, RUNX1, RUVBL1, RUVBL2, SCAF8, SEC13, SIN3A, SMAD3, SMARCA4, SMARCA5, SMARCC2, SNW1, SP1, SSU72, TAF12, TAF6L, TCP1, TRIM28, XPO1, ZEB1
